Paper: PMC8541947
Source: Rummagene, which extracts columns of genes from supplementary tables. Genes are given as human symbols even where the study used another organism, and not in the table's order.

Column: 109_2021_2112_MOESM1_ESM.xlsx-Supplemental_Table_1-Supplemental_Table_1_Cardiomyopathy_Gene_List_For_Targeted_Sequencing
Caption: and her parents combined with RNA-seq analysis of pEFE proband dermal fibroblasts (Supplemental Fig. **1**)  Supplementary file1 (XLSX 27 KB)
Genes (14): DNAJC19, BAG3, FKTN, CASQ2, DSP, ABCC9, CSRP3, DMD, DES, DTNA, EYA4, ACTC1, DSG2, ACTN2

Column: 109_2021_2112_MOESM1_ESM.xlsx-Supplemental_Table_1-Unnamed_1
Caption: and her parents combined with RNA-seq analysis of pEFE proband dermal fibroblasts (Supplemental Fig. **1**)  Supplementary file1 (XLSX 27 KB)
Genes (15): NEXN, LMNA, MYH6, MYL2, MYOZ2, PSEN1, LDB3, MYBPC3, PRKAG2, MYH7, JUP, PLN, MYL3, PKP2, MYLK2

Column: 109_2021_2112_MOESM1_ESM.xlsx-Supplemental_Table_1-Unnamed_2
Caption: and her parents combined with RNA-seq analysis of pEFE proband dermal fibroblasts (Supplemental Fig. **1**)  Supplementary file1 (XLSX 27 KB)
Genes (13): RBM20, TCAP, TPM1, SGCD, TTN, TMPO, RYR2, SCN5A, TNNI3, PSEN2, TNNT2, TNNC1, VCL

Column: 109_2021_2112_MOESM1_ESM.xlsx-Supplemental_Table_3-Symbol
Caption: and her parents combined with RNA-seq analysis of pEFE proband dermal fibroblasts (Supplemental Fig. **1**)  Supplementary file1 (XLSX 27 KB)
Genes (38): NFASC, NLGN4Y, ITGA9, CNTN1, KCP, NEO1, VCAN, ICOSLG, MFAP3L, NLGN4X, BMP6, FST, HLA-A, ITGB8, ESAM, CHRD, ID2, BMPR1B, NRXN2, NTNG1, JAM2, ACVR1C, XG, LINGO1, HLA-B, IRX4, INHBB, HLA-C, NCAM1, SDC2, BMP4, L1CAM, CD4, GDF6, CNTNAP3B, CD40, HLA-E, PTPRF

Column: 109_2021_2112_MOESM1_ESM.xlsx-Supplemental_Table_4-Symbol
Caption: and her parents combined with RNA-seq analysis of pEFE proband dermal fibroblasts (Supplemental Fig. **1**)  Supplementary file1 (XLSX 27 KB)
Genes (12): IRX4, ACVR1C, BMP4, GDF6, ID4, CHRD, BMPR1B, KCP, INHBB, BMP6, FST, ID2

Column: 109_2021_2112_MOESM1_ESM.xlsx-Supplemental_Table_5-Symbol
Caption: and her parents combined with RNA-seq analysis of pEFE proband dermal fibroblasts (Supplemental Fig. **1**)  Supplementary file1 (XLSX 27 KB)
Genes (32): PLOD2, COL12A1, COL14A1, COL5A1, COL1A2, COL5A2, COL6A3, COLQ, COL4A5, COL6A1, COL27A1, COL4A2, COL18A1, CCBE1, COL8A2, COL21A1, COL13A1, COL7A1, COL11A1, COL4A1, COL25A1, COL24A1, COL4A6, COL28A1, COLGALT2, COL8A1, PCOLCE, COL1A1, COL5A3, COL15A1, PLOD1, COL17A1

Column: 109_2021_2112_MOESM1_ESM.xlsx-Supplemental_Table_6-Retina_and_Retinol_Signaling
Caption: and her parents combined with RNA-seq analysis of pEFE proband dermal fibroblasts (Supplemental Fig. **1**)  Supplementary file1 (XLSX 27 KB)
Genes (34): CUX1, IGFBP6, IGFBP3, AGRP, IGFBP1, IGF2R, IGFLR1, ISL2, IGF1R, IGFBP7, STRA6, RARRES2, IGF2BP1, IGFBP5, IGF2BP3, RBP1, IGF2BP2, GRHL1, LHX2, RPE65, PDE6B, BRINP1, BRINP2, MYO5B, LEPR, IGFBP4, IGFBP2, PIGF, SCT, RARB, ISL1, SIM1, MCHR1, IGF2
